Paper: PMC6975549 (part 3 of 11)
Gene lists read by software from the paper's tables and supplementary files (Rummagene). Names were converted to human gene symbols, whatever the organism studied; row order is not kept.

Column: pcbi.1007607.s010.xlsx-Liver-Unnamed_0
Genes (2269): GRP, RNASE6, PYY, CLDN18, KCNN3, CDH10, REN, MSX2, CREB3L1, RBM47, BEX1, FOXG1, S100A10, CCR4, SLC10A4, SFRP2, ICAM3, RGN, CDC42EP5, AZGP1, AGTR1, MYOZ1, COL4A6, GRIA4, PTGER4, CCNE2, SAMD8, SLC27A5, EPHA1, ADGRG7, PRSS3, ZNF789, GALNT6, PLAA, HGD, CFH, CSAG1, GSN, ACE2, FOSL1, CFP, ITGA11, CCDC68, ZNF738, INHBB, ETV4, ADA, HOXA2, TNNI3, VIM, CDKN3, QPCT, SALL1, MID1IP1, PPP1R3D, HTRA1, KLHL13, SLC35G2, THEM5, NPPC, MNX1, PYGL, SLFN12, SLC18B1, PGM5, AMER2, BRI3, CAPN13, SMIM24, GPRC5A, FAM131C, PHGR1, BMPR1B, TMEM121B, HMGA1, NME5, YBX3, KCNMB1, GALNT15, IRX1, IQSEC3, SIX2, SLC22A17, NAV3, LARP6, BCAS4, LRRN1, HLA-G, CDC37L1, CRADD, FAM180A, VGF, PAX8, H4C8, BASP1, TRIM9, SLAMF7, APOBEC3A, RASL10A, ITGA2, FSD1, MAN2A1, PADI3, TMSB15A, ALDH1A2, CFD, PPP1R14C, RIPK4, CARD11, TRIM36, FST, PEG10, ROBO1, TNFAIP6, MOXD1, TUSC3, CRISPLD2, SLC6A17, CHI3L1, ZNF300, CHCHD7, CD209, SCRG1, HMGCS2, LY6D, OXGR1, ERAP2, ARHGAP18, IGF2BP2, STMN2, EPSTI1, GPX1, ELAVL2, LPAR3, PIM1, DPP4, PKIB, SALL4, STEAP4, SMAD1, BEX4, HTR2B, CMTM8, TUBA4A, AEBP1, ARHGAP24, GULP1, SST, SEMA5B, GJB1, TSPAN8, ASS1, TUSC1, FUT2, CST6, INSYN1, KCNQ3, RHOU, PPP4R4, ZNF600, HTATIP2, ZNF521, H3C4, KDM5D, NR2F2, EFEMP1, KLHL4, SIM2, MMP16, BMP7, CFAP141, ITGB6, MUC1, MPP1, FGF18, PLXNA2, SLC45A3, DMBT1, TIMP2, ELK3, FGB, TBX21, FOXA1, HLA-B, PGR, GPR137B, ELF5, CA12, CEACAM6, LGMN, SCUBE3, PLPP7, CCL28, PDPN, MAL, CABLES1, NPTX2, FAM133A, TPST2, COL8A1, ADGRB2, NIPAL1, GINS4, KRT23, SETD5, FXYD3, GPC1, OLIG1, MGLL, PCSK1, GREM1, QDPR, CCNE1, PXMP4, DCLK1, CXCL13, MARCO, TMEM108, AADAC, SPTSSB, CD38, CXCL16, CHADL, ID3, CCDC117, ACSL5, CAPSL, GGT5, SLC14A1, ESM1, MAMDC2, H2BC21, PCDHB14, RTP4, SCD, COL16A1, THBD, RETREG1, MT1A, NCAM1, SPRR2A, PRSS16, MTARC2, TMEM151A, ALPP, NMB, TNN, JUP, CTSE, CACNA2D3, KIF20A, NDFIP2, GMDS, IL18R1, COL5A3, BCL2L15, ANKRD1, PCDHB2, SOX4, EVPL, RBPMS2, GABRA3, ZFHX4, EGFR, FXYD7, KCNJ10, TMEM200A, ZNF114, SOSTDC1, IKZF3, CPE, SAMD11, DIPK1C, CACNG6, PLEKHG4B, CA8, HEBP2, S100P, PRR5L, PRR15L, KCNJ4, CHGA, LDHB, GALNT13, ATAD3C, FGFBP1, TUBA1A, MLXIPL, DSG3, ALDH3B2, SLC16A4, RAB31, MOB3B, FDCSP, CHST9, MB, CD2, CASP6, HYAL1, LPL, GALE, FAM174B, MXRA7, ID2, SCGB1A1, CNN3, THBS1, CYP27C1, ACP6, CD163, ASPHD2, S100A7, S100A16, CRISPLD1, COMP, BFSP1, DIO2, PRNP, CD44, FBP1, SH3KBP1, PPP1R1B, IGF2BP3, CCL22, CD36, PPP1R14D, METRNL, GSDME, CHST10, NKX3-1, DPT, SCARA5, TAC1, PLVAP, VSIG2, LCP1, IL1RN, P3H2, B3GNT9, ERVMER34-1, PYROXD2, HSPH1, NXT2, ZEB1, TAGLN2, CENPU, MTCL1, SMOX, ELF3, TGM3, GJB2, DIRAS2, DPYD, CLDN16, CIART, SOWAHA, NECTIN3, FGF1, HRCT1, IL17RB, ADH1C, GPC3, PGC, PROS1, ST3GAL6, ADGRA1, SIX3, WNT7A, MMP19, GLMP, SYT7, TPX2, KRT5, PARM1, FOS, MCTP1, HOXC4, ACSS1, CNTN1, CDH18, GPR173, FEZ1, BEX5, CSTA, RARRES2, CEL, CCDC152, RGS7, RTL8C, HSPA6, MYO10, CATSPERB, RAMP1, TMEM47, GLIPR1, CTSK, TMOD2, MFAP4, ATP2B2, C12orf56, OBP2B, SLC43A1, TNF, BNIP5, F10, COL9A3, SPRR2D, CCL11, TMEM132A, FHIT, SCML1, CHCHD10, PKP1, SH3GL3, FXYD4, UGT2B15, CISH, PDE8B, SLCO4A1, SLC60A1, PABPC1L, PVALB, SLC27A6, HES5, ME1, CAVIN3, CLDN3, CALML3, CD9, SLC6A8, POU2AF2, KANK1, CCL19, EPHB6, GPR68, CYP3A5, CERT1, EFR3B, APOBEC3B, RERG, HMOX1, FLRT3, POPDC3, LRP3, GCA, ARHGEF5, KRT8, LOX, DOCK11, FERMT2, HSPA1A, VTCN1, SLC12A7, CPVL, BRK1, RAB20, LGALS1, LGI3, HSPA4L, HASPIN, ERRFI1, SLC34A2, ZYG11A, JCHAIN, RHOBTB3, FN1, PLEK2, TRPC6, GRB7, CCDC25, CLIP3, RGS16, LCN2, ATP1A2, LTBP2, ALKAL2, LRRC25, GBP6, TSPAN12, PAMR1, DUSP23, GBE1, ALCAM, NGF, FOCAD, MLKL, GFPT2, CRISP3, KCNK15, KRT20, CD300A, SYTL2, NRN1, IL1B, WLS, SACK1F, HEY1, AQP7, APOH, IGDCC4, ATP9A, VAT1L, FOXF1, CLPSL1, TMEM184A, OPN3, IL4I1, COL11A2, CHKA, CTHRC1, SPARCL1, PPP3CA, B3GLCT, EPS8, PLS3, BIRC3, B4GALNT4, UCHL1, CIDEC, STOM, ZNF518B, SBSPON, NANOS1, CAPN8, DHRS9, RGS10, MMP11, PRLR, UBE2L6, NEK11, AUNIP, CBLC, ZNF135, GSTP1, IGFL2, SLC8A2, CADM3, FCMR, HENMT1, MT1E, LAMP5, EPHX2, PI3, TMEFF2, CAPG, BPIFB1, HAPLN1, LDAH, HHEX, NUDT11, C2CD4B, CDC42EP3, GYPC, TDRD9, CYP4F11, SNAI2, KCNK5, IRX5, DNAAF11, DZIP1, TNFAIP3, SLC35F2, PDX1, PTPRZ1, ITGB5, SOX8, BSPRY, E2F5, PLEKHM1, CD83, PDE7B, TMEM98, PTPN13, PLBD1, ABCG1, GAL3ST1, ADGRF4, CCN5, ARL14, MKRN3, THSD7A, SLITRK3, SH3RF3, IL17D, SEPTIN11, SACK1A, MDK, TRPM8, ZNF486, SPDEF, THY1, COCH, FMO3, FBXO32, TSPAN5, TNFSF4, BCAR3, CYB5A, KRT86, ACP3, SPARC, CPLX2, COX7A1, UST, ID4, TMTC1, SESN3, PIGR, TRIB3, ELAVL4, THRSP, GSTA2, ZNF404, KRT15, SLIT2, SP8, ADCY8, NPY, COL6A3, EFCAB12, CUX2, SORL1, SLC6A11, CXADR, CTH, PKIA, CLDN1, FAR2, KRT6C, PIMREG, C1R, DCBLD2, DHX32, NICN1, EHF, PCDH19, TPBG, RFLNB, ULBP2, FYB1, SERPINB7, IGFBP2, SHISAL1, HDAC1, TNIK, ROBO2, NETO2, KIF5C, ANO5, PRDX2, CCL26, B3GALT2, CASZ1, SHROOM2, SPINK5, NPC1L1, AQP5, MINPP1, CREB3L3, CDH20, CLIC6, WNT11, LMX1B, SFN, ZNF883, LAMA3, DNAH2, CDIP1, CRYM, NAPSA, DHRS7, SCG5, S100A2, NR0B1, VCAN, COL2A1, FAM20C, SLC6A15, SAMD5, PLA2G3, SFTPD, MTARC1, ORM2, PCSK5, IPCEF1, FAM43A, DOK7, COLGALT2, GABRG2, FADS1, ZNF467, CAV1, VCAM1, FKBP10, KCNAB1, RCAN1, STMN4, LMO2, GLB1L2, STOX2, PTGFR, SELENOM, PRSS8, ACTA2, CRYBG3, SMIM10, HORMAD1, RTN4RL1, GGTA1, SYNGR1, AQP3, PACSIN1, P4HA2, NTM, DUSP4, CAAP1, KIFC3, STAT6, SMOC1, CHST4, ICAM5, AARD, IGFBP1, MUC6, PI15, PSD3, OLFM4, FGF19, ADGRL4, PLCXD3, MICAL1, DLX5, KRT80, CNTN3, HOXA9, KBTBD12, CX3CR1, GPR34, PLEKHB1, ALB, PLS1, PNMA2, CEACAM1, ACTG2, TRNT1, COL10A1, CCDC74A, C6, ADGRG6, MSLN, CXCL8, CKMT2, EVA1C, KIFAP3, BARX1, IFITM2, SELL, LRP2, MANSC1, ABCA12, TFAP2C, FOXC1, TCN1, FOXI3, DDIT4L, LYPD3, CKS2, NLGN1, ITGBL1, MSX1, PRICKLE3, PCDHB10, SLC26A3, TMEM163, CORO2A, ARHGDIB, PITX1, HSP90AA1, LXN, MAD1L1, EGR1, RPL22L1, ZNF682, TPSG1, PTGFRN, SAMD13, MASP1, HAPLN2, POSTN, TRIP6, MAF, CLDN2, BMP5, GLYATL2, MNDA, KIF4A, S100A8, MFAP5, MANEAL, UGT2B7, ELOVL2, ATP13A4, SOX21, AGR3, TESC, NME3, ALDH5A1, MUC17, PRODH, EBP, ZNF415, HEPACAM, CYP11A1, SDR16C5, GALNT3, CT83, TMOD1, CACNG4, HMCN1, TCEAL7, LHFPL4, TFPI, CTTNBP2, PLA2G2D, SRPX, PRAC1, MICU3, SPINK4, SLC7A5, CCDC80, PRKCB, FZD3, NPR3, TSPAN1, XDH, ATCAY, PCP4, LAPTM5, GTSF1, NMU, PRKCZ, CFTR, WASF3, F2RL2, CAMSAP2, FIBIN, MT3, NCCRP1, AOX1, NCAN, OLIG2, KCNIP3, PAIP2B, ELAPOR1, TUBB6, ABCC1, MAP1B, ABCC4, ANKRD65, DUSP9, FUCA2, MYBL1, IDH2, CD69, KIAA1549L, TMC4, ACTL10, BCAT1, DMBX1, SELP, CEBPD, COL12A1, SORCS2, JAKMIP2, FMO2, SYN2, GDF11, GRIK5, STEAP1, PLOD2, EPHA3, SCG2, UBE2C, SFRP5, SPRY2, ZNRF2, TDRD7, HSD17B2, REG1A, ATP8B1, ZC2HC1A, VRK2, P2RY12, KBTBD11, PDLIM4, APOD, KIF26A, LAMA1, PREX1, BAIAP2L1, DPYSL3, ANOS1, LRRN2, TMEM156, KLF15, SKAP1, LY6E, CCNA1, GALNT12, DNAH5, ADGRL3, KCNMB4, LGR5, SERPINA3, KRTDAP, PROM2, STXBP6, BACE2, PAEP, RAET1G, PLK2, IGFBP4, PTGES, SERPINF1, C1orf116, GPT2, PIEZO2, MT1H, COL15A1, EGLN3, FOXP3, LCP2, GZMK, SLC38A6, IFI30, FABP6, STRIP2, HSD17B14, CCT6B, CD96, HABP2, CST5, SHD, ZC3H12C, CDH4, SERPINA1, HHIP, EXTL3, LIPH, PTPRC, SERPINB3, KIF21A, SERPINA6, GJA1, OMD, GNGT1, STC1, TEAD4, SKAP2, PCDHB15, LYPD1, DYNLRB2, TMEM141, HOXD10, LRRN3, CORO2B, NLGN4X, APOA1, CDK5R1, RGMA, CIMIP1, SLAIN1, ARL4C, SAMD9, TFPI2, ONECUT2, TFF2, NELL2, TMIE, TENM2, PLCE1, TSPYL5, GATM, ADTRP, NPTX1, NFIB, PITPNM3, ALPG, HPGD, IL13RA2, LRRC61, GSTZ1, HSPB8, CENPV, PHYHIPL, GRIK3, PNCK, CDCP1, MCEMP1, ACSM5, PAK3, PLPP4, TNNC1, HPN, ANPEP, DRC11, ETNPPL, BRINP3, PPM1N, APOC1, FHOD3, KRT13, GZMA, CYP17A1, PTX3, IGF2, GHR, PDLIM3, SCN3B, TCF21, HOXA13, GABBR1, CSDC2, GPR3, CABYR, ERP27, PRR15, ADAM28, GRPR, RAB34, LY6G6C, EVA1A, NAPRT, TMEM59L, ITM2A, LGI4, EIF1AY, MUC2, PTHLH, TNFSF10, HPR, AKR1C1, PCSK1N, CYP39A1, RFLNA, LTF, FUCA1, SPRR3, SMOC2, DHRS2, ARG2, TTK, AGR2, SLC39A5, RCOR2, METTL22, TSPAN33, FRZB, PF4, ZBTB7C, SLC26A9, SERPINB1, TIMP4, MCAM, NAP1L2, UBXN10, E2F7, PRTFDC1, SPINT1, NOVA1, EDNRB, S100A9, PKP3, MYEF2, SLC38A1, RPL34, SLFN11, PWWP3B, OLFM1, ZNF423, IL7R, GLT8D2, RNF182, SLAMF9, CAV2, PPP2R2C, CXCR4, GCDH, PDIA3, NTS, VSTM2L, FERMT3, PNMT, DUSP10, MAGEH1, UBE2E2, TENT5B, PPARG, ADM, TXNRD1, NIBAN1, CALHM6, HPD, DSG2, NINL, MMP10, EMP3, COLEC12, SCT, MMP7, NDN, CALY, MESP2, LAPTM4B, ADGRG3, ALDH3A1, OLFML2B, EDIL3, CPA6, SHISA2, FKBP1B, CTNNA2, FERMT1, EXOC3L2, IFI16, CPPED1, LRP1B, MUC15, TFF1, CPNE8, SLC24A3, C16orf89, LDLRAP1, ATP1B1, TCEAL9, S100B, GLRB, MPZL2, ERMP1, PCDH17, CABCOCO1, DHDH, PABPC4L, POGLUT3, BPGM, PLEKHS1, ENDOD1, SCGB1D2, IL24, RHBDL2, BMX, NOP56, GNG4, RAB26, NKAIN4, PTGER1, GATA4, CDHR1, CPA3, NR1H4, TIPARP, ILDR2, FLT3, PIGT, ADM5, KRT19, RAB15, SPAG6, NEURL1B, CCND2, OIP5, LGR6, KCNJ16, MAPK8IP1, ST6GAL2, RNPEP, ELL2, FAM241A, APLN, CFAP90, CSF3, MME, EMB, GPR171, IER5L, CHST7, INPP1, RNF130, CXCL6, LBP, KCTD12, MYH7, ADORA1, STK32A, WFDC2, IL20RA, DYDC2, LRRC32, C4BPB, NIM1K, KCNS3, TCEAL1, CDKN2C, KNTC1, FAM149A, ADRA2C, METTL27, CD40, SPINT2, ABCC2, BPIFA1, S100A6, COL14A1, EMP1, MUC4, TRPV2, ALDOB, GSAP, HSD17B8, OGDHL, PLAGL1, ANKRD22, RHOD, TWIST1, FMN2, UCP2, SIX1, AOC1, CD27, FBXO2, LHFPL6, PLAAT2, ISM1, FILIP1, SYNGR3, SYT1, TRIB2, MYCN, SULF1, SHISA4, CCL7, NMNAT2, BCHE, PTGER2, PXDN, RNF157, TNFAIP8, DOCK10, FIGN, PLIN2, BANK1, TGFBR3, CXXC5, FOLR1, REG4, CHST8, MX1, SGK1, SPOCK1, ENAH, AIM2, PHLDA2, DYNC2H1, WDR72, LGALS2, CPB1, C7, SERPIND1, CRYAB, BRF2, PRRX2, HCST, GNAI1, ENO2, CXCL10, ADGRF5, TENT5A, MAGEA1, POMC, CTSC, PLA2G1B, WFDC3, PAG1, SDHAF3, ERICH5, DEPP1, IRS2, NQO1, ABCB1, ADCY5, REC8, TM4SF4, TJP2, IFI44L, TSPAN13, TMEM218, HCK, ASPA, FGD6, OCA2, SLC28A3, MYT1, BCL2A1, KLK10, NUPR1, CCN1, PSD2, LRRTM3, SNAP91, XYLT1, SPMIP5, SFRP1, AOC3, AKAP6, MAGEA4, CEACAM5, DUSP5, GABBR2, MYOM2, COL7A1, C6orf141, NME4, AGT, C5, MAP1A, GPR37, OCIAD2, TES, ZFP82, TMPRSS11E, GFRA1, F2RL1, TM6SF1, OSBPL3, PHLDA3, FAIM2, DCN, LMO3, JARID2, AKNA, BAALC, LYZ, VAMP8, SEMA3B, GPNMB, DNAJA1, MFAP2, TMPRSS2, SLC35E3, SIRPG, SULT2B1, SCGB3A2, COL1A1, KLK8, GIMAP2, MMP13, CTNND2, CLEC2B, LCK, HS6ST2, TUBB2A, LGALS4, MCUB, ARL9, SERPINB5, ARHGDIG, SYCP2, RORA, ZNF469, DSP, GPR183, ESPN, PDZK1IP1, ST6GALNAC2, UCN2, TMEM200B, LY96, GAS1, ATAD3B, PARP8, CYBA, ADGRB1, DLX6, IER3, G0S2, GDF15, PTPRK, SLC22A3, BEX2, MACIR, ST6GALNAC5, SPP1, SFRP4, PLEKHO1, TIMP1, PID1, CLDN4, KIF5A, TF, SPRY1, SSTR1, HES4, PRAME, SUSD3, GGT6, NCAM2, SDC4, MACROH2A2, RTN1, GAP43, CHRM1, DMRTA2, DKK4, TGFA, EYA1, HBQ1, ANXA3, SLC27A2, STAG3, LTO1, RELN, CA14, A4GALT, BMP4, IGLL5, MREG, TCEAL5, HLA-DRA, GPT, SYNDIG1, MYB, PCDHB13, SDC1, IFI27, SLC7A4, LRRC4, MTHFD2, HOXB13, XKRX, IGFL1, RAB17, CYP24A1, CCL8, PCOLCE2, TGM2, ID1, TTYH1, GPM6B, CAPN6, SULF2, CHMP4C, PRSS12, NALF2, TMEM100, COBLL1, CXCL2, REG3A, NDRG4, GCNT2, ASAP3, DSC2, MS4A15, C12orf57, B3GALNT1, RPP25, USP43, CAPN9, H1-2, DDIT4, ATF5, SLA, CHST15, SLC16A2, HTRA3, CRLF1, STMN3, ARHGAP36, DUSP26, CC2D2A, MET, PEA15, NTN1, KLK7, ATRNL1, CEP15, STK33, PIP, RGS2, AMOTL1, KRT6A, HLA-DQB1, TMEM190, PPL, SLC35F1, PTN, SDK2, IVNS1ABP, VAMP5, FUT8, PITX2, MGP, CALB2, KRT6B, COXFA4L3, ANGPTL1, ROS1, TSPAN7, ITM2C, CLIC3, C9orf40, C19orf33, ENTPD3, GDPD2, HLA-DPA1, NDRG1, CPAP, KRTCAP3, COL18A1, SLC38A3, VNN1, LPAR1, GDPD5, COL4A4, CDHR2, HPCA, EMP2, ZNF750, ALDH2, GSTA4, MFSD2A, TANC2, CTSZ, FUT6, TBX3, SCPEP1, PLAAT1, CMTM5, GPR143, RGCC, VEPH1, RFFL, KLF2, COL22A1, KLK5, SUSD2, MAP3K5, SFTPA2, SLC25A18, IFITM3, MOK, CP, CEP295, TCEAL3, PLA2G10, GPX2, NDNF, SH3RF2, STRA6, ATOH8, HSPA1B, GOLT1A, PROSER2, GNG3, LMO7, H4C3, ADCY4, ADSS1, TFAP2B, RIMS4, GPR87, FILIP1L, FOXA2, RNF112, KRT7, CXCL1, MMP1, CLIP4, CADPS, PSMB9, H1-0, MAFB, POF1B, ILDR1, MACROD2, TYRP1, PLAU, MGMT, CAMP, BTBD17, MAP2K6, FAM13C, SPEF1, CNTFR, PBK, MPEG1, ANXA10, SOX5, KLRB1, TM4SF1, ASNS, RAB25, TDRP, PSTPIP2, PSAT1, GXYLT2, PMAIP1, SYTL3, NLRP2, GMFG, MAG, INSL3, CD200, PCDH9, ADGRL2, IDO1, CRB2, FABP7, THNSL2, TNFSF11, ST8SIA6, OXTR, RBP7, MMP3, MITF, CDKN2A, VAV3, ACKR4, SERPINB6, WNK3, PTGS2, STC2, SPRR1A, PMEPA1, GBP1, KLK12, MYOF, TMEM270, KLHDC7A, GABRP, SLC13A5, GADD45B, LRP4, IGFBP5, PTK7, DES, SCUBE2, DLL3, PLPP2, GLDC, GLIPR2, BMP2, ETNK2, LRRN4, GBP5, TMEM74B, PLP1, HOPX, CD1D, SRGN, HCAR1, DAPL1, TNS4, SOX9, CCN2, GBP2, ATP6V0A4, SLC9A9, MUC5B, CYTL1, MYLK, DNAJC12, PCP2, PCDHB9, PMP2, LHFPL3, GAL, KCNG1, LTBP1, ZNF560, ISG20, IFIT3, SLC8A3, BCAN, GUCY1B1, ARL10, FAM107A, FAM110B, CD3D, KCNK2, HMGA2, ATP1B2, TACSTD2, GRB10, GALNT14, IFI6, GPM6A, PCSK9, GPD1, IRX4, CASQ1, COL11A1, TENM4, IGSF21, CMKLR2, BIN2, SGCE, SLC7A2, FAT1, PLPP3, VSIG1, HLA-DQA1, GFAP, FAM181B, WT1, LGALS3, ZNF683, RBP4, NDC80, FCGR2B, SRPK3, PRSS1, PSCA, PRSS23, RADX, POU5F1, S100A14, CXCL14, CMTM3, SLITRK6, BRINP2, CADM2, CLDN6, MEST, LPIN3, FOXE1, EVI2A, VLDLR, BTG3, POU3F2, S100A4, SDC2, GOLGA8A, DPF1, SLC8A1, PRR18, CCR2, MRAP2, TSPAN2, CXCL5, LPCAT2, CXCL3, GALM, MYEOV, CD7, DUOX2, GP2, BEX3, PLAT, NNMT, SLPI, GATA6, PCYOX1L, TNC, CST1, PLA2G4A, IGFBP6, SLC20A2, FAM162B, FREM2, PGCKA1, CFAP45, VGLL3, CHST1, NES, NOSIP, ANK3, C12orf75, SULT1B1, CALML5, DNM3, PTGDS, DYNLT3, TIGAR, AKR1B10, PCK1, ENPP2, SLC16A8, MORN5, F3, DPP6, NTRK3, MBP, POU3F3, CHAD, KDELR3, CST4, ZNF853, CXCL12, IRX3, DOK5, SNCG, CCL13, MLLT3, ZNF83, RPL39L, COL9A2, GSTA1, ASTN1, UBE2E3, NLRP1, HOXB2, CST7, CHST6, SP5, HOXD13, DMRT2, SNAP25, B2M, H2BC12, NLGN3, CWH43, SAMHD1, TMEM35A, ZG16B, FUNDC1, PARP6, GOLM1, COL26A1, TNFRSF11B, ZNF649, KCNB1, CD55, PRRX1, ZDHHC8, TMEM171, CNN1, ARNT2, LMTK1, HBB, LRRC17, CD14, PLLP, PRSS21, MGAT5B, SHROOM3, MDFIC, IVL, DNAJA4, TAGLN3, GKAP1, SERPINI1, MRPS26, LPAR6, CD93, MAPT, ABI3BP, PDGFD, APOBEC1, HOXD9, ZNF703, FKBP15, MAPK10, AK3, CDH1, CCDC184, LRIF1, FAM3D, SIRAL2, KRT14, BNC1, OSR2, ODAM, STAR, CSRP2, NRK, CCND1, MXRA5, SYNE4, CCL2, SLC7A3, SFXN1, GLCE, FZD1, LAMA4, SPINK1, RCL1, PTEN, SEMA4A, B4GALNT3, ASCL1, H2BC11, TNFRSF18, BST2, OASL, SLC3A1, PROCR, CXCR6, CYP2B6, APLP1, MCTP2, SFTPB, CFL2, RBCK1, IL1A, SCGB3A1, CA2, ENPP5, PDIA5, GABRE, GATA3, SYT4, SLC16A9, SCGN, A2M, PLSCR1, SNX10, KCNJ15, CCDC160, AQP11, ASH2L, KCP, DKK1, SFTA2, PIPOX, MGST1, CABP4, RASGEF1A, KCNMA1, LAMC3, NKX2-8, EVI2B, ARSL, C1S, MOCOS, TRIM54, TGFBI, SELENOP, FRMD3, NRGN, MSN, MT1G, P4HA3, COL17A1, BBLN, DERL3, SCRN1, NID2, IGF2BP1, GC, SLC33A2, DNER, CD8B, ECHDC3, MAOA, ADORA2B, HERC5, PLAC8, HLA-C, SHISA9, NICOL1, STEAP1B, RFTN1, ERBB3, YPEL4, GFOD1, CACNG7, PRXL2A, AQP4, SYNM, PGAP4, KL, LRMDA, KIF1A, ZNF331, S100A11, CYP2C8, SLC38A11, PIEZO1, FAM20A, CHRM3, RIPPLY3, ADAMTS2, ITIH5, RAB19, ZFPM2, TMCC3, DRC9, GADD45G, FGFR3, EDAR, NAV1, DRC8, CHST2, NDP, HOMER3, TLCD3A, CELSR1, SH3BGRL, THBS2, PDLIM1, COL4A3, KCTD14, NRCAM, RARRES1, TSPAN11, ETV5, VSTM2B, NTRK2, SPDYC, IL2RB, APBB2, C5orf46, GREM2, NRXN3, KCNN4, CCL17, LUM, PHGDH, TPSAB1, ENKUR, LRRTM2, SACK1E, DLGAP1, NUP62CL, HSPA2, CCR7, GALNT9, TMEM45A, FGL1, RPS14, FOXA3, SPATC1L, OPCML, FOLR2, TMPRSS4, LIX1, DIO1, ASPHD1, SEZ6L, ROR2, ARHGAP32, MLC1, SUSD4, GATA2, CTSB, GATD3, DGKG, STK26, PLN, IGFBPL1, FCN1, PLA2G5, PPP1R3C, IL1R2, ADGRF1, GAS2, BHMT2, ANTXR1, ST6GALNAC1, MMP9, HBEGF, CLCA2, C2CD4A, CLDN10, LAD1, FYN, FABP4, RFX5, ZNF607, NT5E, SOCS2, KIF14, KHDRBS3, RAET1L, SIRPA, CDC42EP2, CTSW, H2BC5, SPON2, C3, TMEM139, ANGPT2, PIP4P2, SCN3A, SFTPA1, DEPTOR, SULT1E1, LARGE1, UPK1B, SLITRK4, CXCL9, FCRL5, PLA2G2A, HLF, GSC, NNAT, CYP4B1, CCK, SLC7A11, ATL1, BIN1, PTGR1, CD68, RERGL, MAP7D2, ACOT4, TMEM45B, MAMLD1, CST2, FBXL16, MEGF11, SEMA5A, RNF128, CMBL, SLC16A6, PTER, SLC1A2, ANKEF1, NSUN7, EPCAM, PRDM8, DDHD2, TICRR, APBA2, PANK1, DCLK2, EXOC2, SNCA, TFF3, KYNU, YOD1, GPX7, LYN, EPS8L3, CMTM7, CRABP2, FNDC1, MPPED2, NEFH, ZFP69B, GCNT3, GSTO1, LGALS8, MEDAG, TDO2, FAP, SCGB2A2, DNALI1, MUC13, SLC4A4, PYCARD, SPOCK3, SAA1, ADCY1, ADAM23, MEIS2, CYP1B1, MIA, TMEM216, GNA14, NEURL1, GLOD5, GPRC5C, TCEA3, COL1A2, EDN2, RDH10, CA9, ITIH2, VWA7, EMX2, LRRC3B, BLNK, NTNG2, SPRR1B, TMEM145, GZMB, DUSP6, PNMA8A, MMEL1, TMPRSS13, CR2, PLAAT4, FMOD, PJVK, CCDC92, BAMBI, CDK5R2, ALDH1A1, TCEAL2, SELENBP1, ADAMTS1, SCGB2A1, RASSF10, CLU, SLC7A7, TTR, BBOX1, HMGN5, BCL11B, TJP3, TMPRSS3, UGT2A3, EEF1A2, ASTN2, SLC39A4, LIFR, ECRG4, BARX2, PHLDB2, KISS1, IL20RB, NPM3, CABLES2, GNG11, PTPRD, KLK6, KAZALD1, ANGPTL4, C1QL1, ABRACL, ATP11C, A2ML1, CYSTM1, RPS4Y1, SEMA3A, WIF1, CD302, RRAGD, NAALADL2, SYT8, SLC44A4, HOMER1, LRG1, COL3A1, DEFB1, GDNF, HOXC13, PRKD1, SPOCK2, SLC12A2, FRMD5, EOMES, SLC37A2, IGFBP3, TMEM132C, CLEC11A, ERO1A, GALNT5, HDGFL3, LAMP3, KLRG2, SERPINA5, TMCC2, CILP2, FGF12, IL2RA, EDARADD, SHCBP1, FAM167A, SNCAIP, TTC39A, FAM111B, EDN1, NEXMIF, CHST11, HAPLN3, TEKT2, PAQR8
